Paper: PMC12399913
Source: Rummagene, which extracts columns of genes from supplementary tables. Genes are given as human symbols even where the study used another organism, and not in the table's order.

Column: Table1.xlsx-Table_S2-Unnamed_5
Genes (118): ANKRD36, SVIL, FOXO6, POTEC, HLA-C, PPIAL4G, TTN, IFNA10, NPIPB6, MUC12, ZNF705G, POTEJ, OR2T34, TIMCC, CROCC, OR8B2, CACNA1B, ESRRA, HLA-DRB1, ADAMTS7, BCR, MUC17, HRNR, OR4N4, PDE4DIP, POTEE, AHNAK2, POTEG, IGFN1, SKA3, CAMKK2, HLA-DRB5, MAML3, FAM185A, HYDIN, ZNF479, PCDH11Y, MUC16, RGPD4, CTAGE15, MUC20, SRA1, NPIPB15, OTOA, LFNG, FDFT1, ANKLE1, KRT6B, KRTAP1-1, SLC9B1, UBXN11, OR13C5, KRTAP17-1, NCOR2, PRAMEF1, FOXD4, SLC35G4, CNTNAP3B, MUC4, TUBA3E, CNTN5, NEB, FAM174B, HLA-A, GPRIN2, PSPH, MUC5B, COL6A3, FMN2, JRK, DEFB126, OXCT2, FAM20C, RP1L1, HLA-B, KRT18, PABPC1, HLA-DQB2, TRIP10, FLG, KMT2C, MKI67, OR2T3, TNXB, ALOX5AP, CTU2, IQSEC1, SORD, OR51A4, RBM5, SUSD2, TCP11, NOP16, DCHS2, OR11G2, LIMS1, GOLGA6L2, OR4M2, COL18A1, TPSB2, TPTE, HLA-DQB1, MUC6, PARP4, HS6ST1, RIMBP3, DMKN, ZNF880, NBPF10, SLAIN1, OR2T35, SAA1, MST1, HSPA6, PRAMEF2, PABPC3, POTEH, CES1

Column: Table1.xlsx-Table_S7-Table_S7_Signature_genes_of_SPP1_macrophage; Table1.xlsx-Table_S7-Unnamed_7
Genes (164): TMED5, PKM, MYH9, MT2A, CD44, FGR, FN1, TREM2, BCAT1, CD9, S100A6, FKBP2, NRP2, GSN, CD81, MCRIP1, ARL8B, POLR2L, MITF, DENND4C, GSTO1, LHFPL2, EMP1, EHD4, ELOB, TPD52L2, ATP5MC3, LGALS1, P4HB, MCUB, LAPTM5, FNIP2, NIPSNAP2, FTH1, NAA50, CALR, MAP4, ATP6V1F, IRAK1, MFSD12, BCAP31, ACSL1, FMNL2, ENO1, ATP5F1E, TUBA1C, TMEM70, CD151, WTAP, GNS, ANXA5, RPN1, C5AR1, TPM4, MSN, CCL4, EMILIN2, S100A10, ATOX1, GLIPR2, CAPG, LCP1, ANKRD28, LIPA, PGAM1, VAT1, VKORC1, RGCC, CTSL, FPR3, TCIRG1, HDLBP, SDF2L1, SPP1, SLC75A1, CYFIP1, FBP1, CXCL16, ITGAX, ACTB, PHLDA1, LGMN, PEA15, LAMP1, TNS1, DHRS9, NOP10, VMO1, ABL2, ENG, P2RX4, FABP5, SDC2, FCGR3A, LACTB, ARHGDIA, CTSD, IL1RN, FLNA, SCARB2, ANXA4, SELENOH, CORO1C, WDR1, LGALS3, LDHA, SLC6A6, ANXA2, PLD3, CD36, GAS2L3, PIM3, MSR1, CTSB, ACP5, HM13, TTYH3, MYDGF, PAPSS1, TXNDC17, MYL6, CALM3, PLIN2, LMNA, CLIC1, LSP1, VIM, ATP13A3, DBI, PDE4DIP, ACTN1, UPP1, MAPK6, PRKAR2A, GPNMB, ZYX, ALDOA, S100A11, CD68, ADAM9, SOD2, SIRPA, MPP1, CHMP4B, PSAP, STMP1, TIMP2, SLC43A3, VDAC1, MARCO, CD63, CSTB, SLC16A3, VCP, SH3BGRL3, SEC61G, SLC11A1, RHEB, CCT5, LRP1, LIMS1, OLR1, ALCAM, LPL
